Paper: PMC10996520
Gene lists read by software from the paper's tables and supplementary files (Rummagene). Names were converted to human gene symbols, whatever the organism studied; row order is not kept.

Column: media-4.csv--name
Genes (418): ABCC8 ADAM12 ADAM17 ADH1C ADRA2A AFAP1L2 AGTR1 AIF1 AKAP19 AKR1C3 AKR7A3 ALDH1A1 ALDH1B1 ANK2 ANO7 ANXA1 ANXA13 ANXA2 APOE AQP1 AQP8 AREG ARHGAP24 ARX ASCL2 ATF4 ATOH1 AVIL AZGP1 B3GNT6 BANK1 BATF BCAS1 BEST2 BEST4 BMX BRCA2 BTG1 C1QA C1QB C1QBP C1QC CA1 CA2 CA4 CA7 CADPS CALB2 CCL20 CCL4 CCL5 CCR5 CCR6 CCR7 CD14 CD163 CD177 CD2 CD226 CD24 CD27 CD28 CD3D CD3E CD3G CD4 CD40LG CD44 CD5 CD6 CD69 CD7 CD74 CD79A CD79B CD81 CD83 CD8A CD8B CDCA7 CDHR5 CDK15 CDK6 CDKN2B CEACAM1 CEACAM5 CEACAM6 CEACAM7 CENPP CEP126 CES1 CES2 CFTR CHGA CHGB CHI3L2 CHP2 CKAP4 CLCA1 CLCA4 CLEC9A CLU CMA1 CMBL COL17A1 COL19A1 CPA3 CPE CREB3L1 CRYBA2 CST7 CTLA4 CTSB CTSE CTSG CXCL3 CXCL9 CXCR3 CXCR4 CXCR5 CXCR6 CYBB DEPP1 DERL3 DMBT1 DNAJC12 DNASE1L3 DOCK10 DPP4 DPYSL3 DUOX2 DUSP10 EBF1 EBPL EGFR EGR1 EOMES EPHB3 ERLN ETS1 ETV1 FABP2 FBXO32 FCER2 FCN1 FCRL1 FCRLA FERMT1 FEV FFAR4 FKBP11 FOS FOXA3 FOXP3 FRZB FYB1 FZD7 GALNT5 GALNT8 GATA2 GCG GIMAP7 GNA11 GNLY GPR183 GPRC5C GPRIN3 GUCA2A GUCA2B GZMA GZMB GZMK HDC HEBP1 HEPACAM2 HES6 HHLA2 HIC1 HMGB2 HMGCR HMGCS1 HPGDS HRCT1 HTR3E ICAM2 ICOS ID2 ID3 IER5 IFITM1 IFITM2 IFNAR1 IFNG IFNGR2 IGFBP7 IL10RA IL10RB IL15 IL17RA IL17RB IL18 IL18R1 IL1B IL1RAPL1 IL2 IL21R IL22 IL2RB IL2RG IL32 IL33R IL4I1 IL4R IL6R IL6ST IL7 IL7R IMPDH2 INSL5 INSM1 IRAG2 IRF8 ISL1 ITGA1 ITGA4 ITGA6 ITGAE ITGAL ITGAV ITGB1 ITGB2 ITGB7 ITK ITLN1 JUNB KIF5C KIT KLF2 KLF6 KLK1 KLRB1 KLRC2 KLRD1 KLRG1 KRT1 KRT86 KRTCAP3 L1TD1 LCN2 LDHA LDLR LEF1 LEFTY1 LEPROTL1 LGALS1 LGALS2 LGALS3 LGR5 LILRA4 LTB LYVE1 MAF MAOB MB MCEMP1 MEIS2 MKI67 MLPH MR1 MS4A1 MS4A12 MS4A2 MS4A7 MS4A8 MSLN MT1A MUC12 MYC MYH14 NCOR2 NEUROD1 NFKBIZ NKG7 NKX2-2 NOSIP NOTCH2 NOVA1 NT5E NXPE4 ODF2L OLFM4 OTOP2 PAX4 PAX5 PBK PCLAF PDCD1 PDE4C PDZK1IP1 PECAM1 PI3 PLCE1 PLPP2 PLXND1 PPP1R1B PRDX4 PROX1 PRPH PSTPIP2 PTGER4 PTPRC PTTG1 RAB26 RAB3B RAP1GAP RARRES2 RBMS1 RBP4 REG4 REP15 RETNLB RFX6 RGMB RGS13 RGS2 RHOV RIIAD1 RNASE1 RNF43 ROBO1 ROBO2 RORA RORC RPS4Y1 RRM2 RUNX1T1 RUNX3 S100A12 S100P SCG2 SCG3 SCG5 SCGN SCNN1A SDCBP2 SEC11C SELENBP1 SELENOK SELENOM SELL SERPINA1 SFXN1 SH2D6 SH2D7 SIT1 SLAMF6 SLC12A2 SLC18A2 SLC26A2 SLC26A3 SLC29A4 SLC6A8 SLPI SMIM14 SMOC2 SNTB1 SOCS3 SOX9 SPDEF SPIB SPOCK2 SREBF2 STMN1 STXBP6 SULT1B1 SVOPL SYTL2 TACO1 TBC1D4 TBX21 TCF7 TCL1A TFF1 TGFB1 TGFB2 TGFB3 TGFBR1 TGFBR2 THBS1 TIGIT TIMP3 TK1 TKT TMEM61 TMIGD1 TNF TNFAIP3 TNFRSF17 TNFRSF25 TNFSF13B TRAT1 TRPM5 TTR TUBB TXNIP TYMS UBE2C UCN3 UGT2A3 UGT2B17 UPP1 VCAN VIM VWA5B2 WFDC2 XCL1 XCL2 XCR1

Column: media-4.csv--id
Genes (417): ABCC8 ADAM12 ADAM17 ADH1C ADRA2A AFAP1L2 AGTR1 AIF1 AKAP19 AKR1C3 AKR7A3 ALDH1A1 ALDH1B1 ANK2 ANO7 ANXA1 ANXA13 ANXA2 APOE AQP1 AQP8 AREG ARHGAP24 ARX ASCL2 ATF4 ATOH1 AVIL AZGP1 B3GNT6 BANK1 BATF BCAS1 BEST2 BEST4 BMX BRCA2 BTG1 C1QA C1QB C1QBP C1QC CA1 CA2 CA4 CA7 CADPS CALB2 CCL20 CCL4 CCL5 CCR5 CCR6 CCR7 CD14 CD163 CD177 CD2 CD226 CD24 CD27 CD28 CD3D CD3E CD3G CD4 CD40LG CD44 CD5 CD6 CD69 CD7 CD74 CD79A CD79B CD81 CD83 CD8A CD8B CDCA7 CDHR5 CDK15 CDK6 CDKN2B CEACAM1 CEACAM5 CEACAM6 CEACAM7 CENPP CEP126 CES1 CES2 CFTR CHGA CHGB CHI3L2 CHP2 CKAP4 CLCA1 CLCA4 CLEC9A CLU CMA1 CMBL COL17A1 COL19A1 CPA3 CPE CREB3L1 CRYBA2 CST7 CTLA4 CTSB CTSE CTSG CXCL3 CXCL9 CXCR3 CXCR4 CXCR5 CXCR6 CYBB DEPP1 DERL3 DMBT1 DNAJC12 DNASE1L3 DOCK10 DPP4 DPYSL3 DUOX2 DUSP10 EBF1 EBPL EGFR EGR1 EOMES EPHB3 ERLN ETS1 ETV1 FABP2 FBXO32 FCER2 FCN1 FCRL1 FCRLA FERMT1 FEV FFAR4 FKBP11 FOS FOXA3 FOXP3 FRZB FYB1 FZD7 GALNT5 GALNT8 GATA2 GCG GIMAP7 GNA11 GNLY GPR183 GPRC5C GPRIN3 GUCA2A GUCA2B GZMA GZMB GZMK HDC HEBP1 HEPACAM2 HES6 HHLA2 HIC1 HMGB2 HMGCR HMGCS1 HPGDS HRCT1 HTR3E ICAM2 ICOS ID2 ID3 IER5 IFITM1 IFITM2 IFNAR1 IFNG IFNGR2 IGFBP7 IL10RA IL10RB IL15 IL17RA IL17RB IL18 IL18R1 IL1B IL1RAPL1 IL2 IL21R IL22 IL2RB IL2RG IL32 IL33R IL4I1 IL4R IL6R IL6ST IL7 IL7R IMPDH2 INSL5 INSM1 IRAG2 IRF8 ISL1 ITGA1 ITGA4 ITGA6 ITGAE ITGAL ITGAV ITGB1 ITGB2 ITGB7 ITK ITLN1 JUNB KIF5C KIT KLF2 KLF6 KLK1 KLRB1 KLRC2 KLRD1 KLRG1 KRT1 KRT86 KRTCAP3 L1TD1 LCN2 LDHA LDLR LEF1 LEFTY1 LEPROTL1 LGALS1 LGALS2 LGALS3 LGR5 LILRA4 LTB LYVE1 MAF MAOB MB MCEMP1 MEIS2 MKI67 MLPH MR1 MS4A1 MS4A12 MS4A2 MS4A7 MS4A8 MSLN MT1A MUC12 MYC MYH14 NEUROD1 NFKBIZ NKG7 NKX2-2 NOSIP NOTCH2 NOVA1 NT5E NXPE4 ODF2L OLFM4 OTOP2 PAX4 PAX5 PBK PCLAF PDCD1 PDE4C PDZK1IP1 PECAM1 PI3 PLCE1 PLPP2 PLXND1 PPP1R1B PRDX4 PROX1 PRPH PSTPIP2 PTGER4 PTPRC PTTG1 RAB26 RAB3B RAP1GAP RARRES2 RBMS1 RBP4 REG4 REP15 RETNLB RFX6 RGMB RGS13 RGS2 RHOV RIIAD1 RNASE1 RNF43 ROBO1 ROBO2 RORA RORC RPS4Y1 RRM2 RUNX1T1 RUNX3 S100A12 S100P SCG2 SCG3 SCG5 SCGN SCNN1A SDCBP2 SEC11C SELENBP1 SELENOK SELENOM SELL SERPINA1 SFXN1 SH2D6 SH2D7 SIT1 SLAMF6 SLC12A2 SLC18A2 SLC26A2 SLC26A3 SLC29A4 SLC6A8 SLPI SMIM14 SMOC2 SNTB1 SOCS3 SOX9 SPDEF SPIB SPOCK2 SREBF2 STMN1 STXBP6 SULT1B1 SVOPL SYTL2 TACO1 TBC1D4 TBX21 TCF7 TCL1A TFF1 TGFB1 TGFB2 TGFB3 TGFBR1 TGFBR2 THBS1 TIGIT TIMP3 TK1 TKT TMEM61 TMIGD1 TNF TNFAIP3 TNFRSF17 TNFRSF25 TNFSF13B TRAT1 TRPM5 TTR TUBB TXNIP TYMS UBE2C UCN3 UGT2A3 UGT2B17 UPP1 VCAN VIM VWA5B2 WFDC2 XCL1 XCL2 XCR1
